Gene lists read by software from the paper's tables and supplementary files (Rummagene). Names were converted to human gene symbols, whatever the organism studied; row order is not kept.

Genes (9): RICTOR, LIPA, CLCN7, RRAGD, NPC2, RPTOR, RRAGC, LAMP1, SQSTM1
Column: pone.0248241.s012.docx-0-Abbreviation
Caption: at 4°C. The source of the antibodies along with their dilutions is listed in **S9 Table**  List of antibodies used in Western blot and immunofluorescence analysis.(DOCX)  Click here for additional data file

Genes (1309): CLCF1, AKR1B1, APIP, MAPRE1, PDLIM1, CDC42EP2, YWHAZ, CETN3, CXADR, AP2S1, TIMP1, RBM14, LEMD1, GPR160, NET1, BCL10, ZCCHC17, ITGA2, CCDC106, LAMTOR4, SPHK2, PRR15L, SMARCE1, S100A4, KCTD10, CA4, ASAP3, PGRMC1, NTPCR, BMP4, HCFC1R1, ILK, EFEMP1, SUOX, DCAF7, SF3B5, IRF2BPL, ERGIC3, H1-2, ANXA11, IER3, SFT2D1, VPS37D, HS3ST1, S100A8, EMP1, CSRNP1, PUDP, RRM1, ACTG1, ATP5MF, LIMS1, GNG10, ADAM9, AZIN1, ECHDC2, JUP, PLSCR1, DBNDD1, TMEM256, CPM, MATN2, COLGALT1, H2AJ, ACAA2, TMEM14A, TFAP2A, DBNL, ST14, SHROOM3, ADAMTS1, VPS29, TYMS, MIDN, ARF5, HADHB, CLTB, HDAC1, SDHD, ABHD8, CD2AP, ADK, TMEM141, SRSF3, ZFAND6, ALDH1A3, RPA2, CNOT8, DSTN, PLIN3, CES2, AMY1C, STAP2, RPS7, PHB2, MVB12A, PKIA, CNN3, ATP1B3, RHOA, TEAD2, FKBP1A, NUP107, TMEM51, ATP6V0E1, KCNIP3, COPS4, AK3, PLAUR, SNAP23, ALOX5, MALSU1, GTF2H5, PHB1, UBE2V2, HSD17B11, WTAP, GABARAPL1, TSPAN15, SH2D4A, EWSR1, SPON1, PSMD6, TRPT1, SCTR, NDUFB10, LIMCH1, LDHA, TRIB1, PDZK1, HSPA1B, KRT8, CARM1, CYC1, TXNIP, F11R, RPS15A, AGBL5, CPXM1, ING2, SSB, ILDR1, NCEH1, C1orf116, NDUFA1, MRPL16, DECR1, RPS3A, PTGFR, PAPSS2, MYADM, RWDD2A, CDC20, MTMR11, NUP88, LEPROTL1, SPA17, PRR13, CD151, UQCRFS1, TCIM, NFE2L3, PRDX6, RASD1, PARP10, HIPK2, TSPAN14, UGT2B7, ODC1, CRK, IQCK, ARPC4, DCTN3, HEBP1, GALK1, CXCL6, DNAJA1, BZW2, HMGN2, MGMT, AP1S1, CFL1, GSTM1, CX3CL1, MCUB, ERMP1, ARID5B, RRAS, SOX9, LXN, ARGLU1, MCL1, MORN2, TSPAN1, DSC2, SLC16A3, IL10RB, MRPS21, CDH3, F2RL1, PAICS, FAM117B, HNMT, CHST15, RAB11FIP3, NACA, ARPC1B, LRRC28, VAMP3, ALDOC, ZNF503, RBM4, RBKS, TUBA4A, RARA, CTTN, TMBIM6, WBP11, TALDO1, FEZ2, RPL39, CSNK1D, CHST9, FOXQ1, MSRB1, PTOV1, ABHD11, CSE1L, MANSC1, SYTL4, ZMYM6, PHLDA2, VWA5A, CFAP418, TRIM55, CCL2, C5orf15, MRPL36, NDUFA10, CBR1, RGS2, NDUFA6, LRRN4, FAHD2B, PRRG1, MAL2, PSME3, ANTXR1, SLC17A3, TOP2A, KIFAP3, GSTO2, GLYR1, SMCO4, PAM, SRP14, GAMT, ATP1B1, ECH1, DUSP23, SF3B6, PFKL, ACOT7, TMBIM4, MYO6, CDK2, WFDC2, MRPL15, PSMC1, RXRA, GRAMD2B, GSDMD, NAT14, SAT1, DUSP6, KRT7, SLC35G5, NSFL1C, PPP2R3A, ADORA1, PLPP2, CDC50B, TMEM98, GPX1, DYNLL1, DEPTOR, YWHAB, FXYD5, TMEM47, EMC6, RTKN, DAPP1, TUBA1A, TIMM23, ALPK2, TP53I3, SRP9, SUCLG2, NDUFB8, JMJD8, PDE9A, SH3BGRL3, GPI, MYL6, UBASH3B, GTF2B, GINS2, APPL2, CD74, S100A14, PSME2, ZFP36L2, PTAFR, KIF12, CD82, RPL10A, DMAC2, MAP3K1, S100A16, HLA-DRB3, SHISA5, SLC27A2, CXXC5, DYNLT2B, NDUFA7, KLF6, PRDX5, FIS1, ELOVL6, PRC1, LSM3, GSTM2, UBE2A, RAB25, ANPEP, ATP5MG, YPEL5, DNAJB6, S100A10, CADM1, CMAS, MBOAT7, UQCRB, UBA3, SOD2, H3-3B, EHF, ACADVL, CTSC, CNOT11, COMMD3, PARP3, HYAL1, H3-3A, PARL, SERF1B, C1QTNF6, SETBP1, MUC20, ARB2A, LYPD1, BACC1, LYN, MYL3, HSPB8, OPLAH, OSCP1, AGPAT2, QSOX1, B4GALT1, PECR, RSPH1, ACSF2, KLK5, TRPM4, SRSF1, NDUFA12, PHLDB1, SHC4, ACTR1B, MYL12A, SNX29, CRB3, PPP1CA, DDIT4L, GLUD1, VAMP8, DCDC2, CSTF3, SCN2A, FNBP1L, DYNC2LI1, SPCS1, RAB8A, SRPX2, EDN1, SLC20A2, ADAM10, LACTB2, FADD, TMEM245, ALDH7A1, LIMA1, THBS1, CHTOP, TRIM6, COX14, UBE2N, GTF3C2, TSPAN31, RBX1, ATP5MC1, HNRNPK, CPSF3, NDUFS5, ATP2B4, WLS, NDUFA9, RHOC, TPM3, DBI, CLDN12, BTBD7, COPS6, DPCD, TGM2, IFIT3, CALM1, GNG11, INSIG2, ANAPC10, CRYZ, MAP3K20, KDELR1, ATOX1, MAEA, SNURF, STARD10, PTBP3, VGLL1, AIF1L, DHRS1, FXYD2, TPM1, TMEM37, FCRLB, BPGM, APH1A, NDUFB11, PCLAF, FCGRT, FSCN1, XXYLT1, MT1G, LRRC20, SERINC2, STK39, ETFB, VEZT, SRSF2, RALB, KRT80, MGST3, IDH3G, IRX3, PPME1, PIGF, SMTN, MT1F, RNASET2, TNS3, UBE2L6, FN3KRP, SYPL1, PDCD10, GSPT1, PLPP1, RFXANK, OXTR, NDUFB5, NUDT3, ZYX, GLTP, AP3B1, NME4, MACROH2A2, SNRPB2, DEGS1, PEX11B, MRPL35, C3orf52, SLC44A2, NCOA4, PRDX3, ALDH4A1, IFITM1, LRRC42, MECOM, MALT1, RPS9, HLA-DMA, DNAJB2, CKB, FIBP, MRPL20, CHCHD2, DCTPP1, TBXAS1, EFNB1, PPP1R14B, TMEM59, NHERF1, SUMO3, RANBP1, PPIC, HEBP2, SYT11, NAPSA, MPPE1, BOLA3, OSR1, AKIRIN1, DDX47, EEF1G, CCND3, U2AF1, RPL6, SIN3A, ADGRF1, FKTN, PIN1, CTXN1, TPM4, GMDS, SDHC, COQ2, RAB13, MDH2, AMY1A, TAX1BP3, GLS, FHOD3, ELF1, ZPLD1, YWHAH, CAPRIN1, ACP1, CHMP4B, HNRNPR, NDUFB3, ITM2C, EPHA1, NDUFAF1, GRAMD4, CKLF, CLDN3, ARHGAP1, FRAT2, SF3B4, ANGPTL4, ANKRD13A, ERCC1, SPINT2, BANF1, TOB1, CASP6, TM2D1, RAB11A, EML4, GLDC, NOP16, PPHLN1, HPRT1, RIN2, SNRNP25, GLO1, ERBB3, LSM7, FAM120A, POTEF, HOXD11, AP1B1, COX16, PFN1, PDCD6, AMOT, MRFAP1, ZNF207, TIMM22, TOP6BL, ATP5PF, MMD, ZFP36, TRAPPC6A, KLHL36, SLCO2A1, TJP3, NUP37, KCNJ15, MRPL17, COXFA4, ACO1, IFNGR2, PGAM1, MALL, HOXB7, CD9, ATP5PD, PARP1, STMN1, PIGQ, HADH, TAGLN2, HOXB5, DHRS7B, FZD8, QPCT, ARFGAP3, SRI, MRI1, DAZAP2, SGCE, SEMA4D, NDUFB6, SLC66A3, EEF1A2, RPS26, LLPH, MT1H, DBNDD2, NNMT, KPNA2, SLC9D1, CDC26, BCAP31, VAV3, CHMP1B, NR2F6, EEIG1, SERPINA1, NUDT5, LGALS1, TUBB3, BCL3, POMP, CHMP1A, NECAP2, CAPS, UBAC1, ENY2, MRRF, BUD23, MAGED1, PTGR1, ACTN4, RAB5IF, ST6GAL1, MRPL33, TMEM101, FBXO2, BNIP3L, WDR1, KCTD12, HK1, PHF5A, LMNA, NR1H3, ISG15, LHPP, FAM107B, KITLG, DERA, ITM2B, HOXA10, TMEM165, FOLR1, YIPF1, PGK1, LY6E, MRPL12, FAM32A, STAT1, ARHGDIB, PAPSS1, PTTG1, DNALI1, CARHSP1, HOXA9, STING1, EIF3F, GCA, GABARAPL2, GPRC5A, MT1E, CEMIP2, GALNT11, TSC22D1, NDN, MPZL2, GBP2, SIVA1, HMGN1, SORBS2, CD47, SRP54, RPA3, EMC4, CAPZB, NFKBIZ, CHCHD10, TNFAIP8, PTPRA, MCM3, CNIH4, PLSCR3, SRSF9, KCNK1, LRP10, PARP9, PYCARD, TXN, DENND11, HSDL2, HERC6, EPSTI1, RNF103, ACP6, JADE3, ULBP2, KCTD8, HSPB1, DPY19L1, SKP2, RIDA, POLR2J3, TMEM14B, NCOA7, CCNC, CIB1, TM7SF2, PSMG2, CALM2, THYN1, ZBTB45, SNRPD2, NAPRT, THOC3, EXTL3, LANCL1, CALCRL, PCBP1, CAP1, DOK4, UQCRC1, MRPL43, RALGDS, PEDS1, ROMO1, INTS14, SNX4, HNRNPA0, SOD1, COX6C, GSTK1, PSMB4, ITGB1, HSPA8, HOXB8, PSENEN, GRHPR, TMED4, PROM2, JPT1, SAMM50, PLGRKT, IFT25, RIMS3, CAPNS1, ECHS1, SERF2, SHISA2, STMN3, HSPA1A, NME7, ARL6IP6, SBK1, SPATA20, CST6, PFDN5, TPI1, HIGD2A, MLLT11, ACTR2, DYNC1I2, ATP5F1A, SSU72, C1QBP, CRIP2, VASN, ADAM15, PRDX2, UBE2C, CALM3, COMMD1, CAVIN1, TUBB6, CRYAB, UBL5, FARS2, GPC4, ABCC3, PRDX1, BNIP3, SIDT2, OCIAD1, PLEKHA2, PEDS1-UBE2V1, RBM3, EIF4E2, SPATS2L, RBMX, GPAA1, BSPRY, TUBB, RPS27, EZR, FSTL1, HIGD1A, RNF213, BST2, AHNAK, MCM6, RAC1, PAX8, COMT, CCDC12, VCL, ZGPAT, ARPC2, HGD, NDUFB7, KLHL9, TRNP1, GMFB, CXCL8, TNFRSF19, SCAND1, SLIRP, IFI6, PLLP, TBC1D19, NRP1, GNAI2, PCDH7, PPDPF, PCED1B, UGT1A6, FILIP1L, DRAP1, BEX3, UBE2D3, GJB3, ATP5F1C, BBOX1, IFITM2, GAPDH, DHRS7, KLK6, RAB5C, LNPEP, RHPN2, RASAL1, LRSAM1, PLOD2, ANO6, HPCAL1, PGM5, TSPO, TECR, PKM, THEM6, PRSS23, RTL8C, PCNA, CRLS1, RPL9, SCPEP1, CYB5R3, C1GALT1C1, AGR2, DEFB1, ADA2, ARAF, ALG8, HPS6, VPS45, CARD10, NARF, PIGM, IDH2, ERBB2, STRN3, MRPS28, TRA2B, PLEKHB2, TUBB2A, SNRNP70, CDC42EP4, TSPAN6, CFDP1, SLC44A3, CHMP2A, ARSD, RPL29, NDUFA2, ATP5ME, MTURN, KHDRBS1, SPTLC3, SLCO4A1, ENO1, SERPINB6, MRPL23, JUN, SRRM1, SUMO2, COA3, IL6, ENSA, HNRNPH2, KRT19, REX1BD, ATP5IF1, GFUS, RCAN1, CTSB, MAPK3, ADD1, RPS27A, TRMT5, MRPL50, FOXA1, EGR1, XPR1, SDF2, AP2M1, VBP1, RABAC1, SLC29A4, CIAO2A, POC1A, PPIAL4A, ATP5F1D, CLDN10, NREP, TNFRSF11B, PDHA1, GSN, ARL6IP5, SERTAD1, NAV2, MAL, IK, MNS1, S100A13, ARHGDIA, SGPP2, TSPAN3, LRRN2, SLC25A10, EFHD2, CDH6, ANXA2, MRPL39, FBXO21, TNFAIP1, PFKFB3, EMX2, TMEM179B, TRAM1, SLC34A2, SEC61G, KLHL13, XRCC5, PFKFB4, PDLIM7, A4GALT, LMNB2, SNX2, EIF4A3, SDHA, ALDH1A1, DDRGK1, CD99, MYD88, TMEM106C, REEP6, MRPS9, COX6A1, MIF, GPS1, DYNLT3, JKAMP, CMTM6, OGA, HNRNPM, VPS25, CAB39, MRPS18C, AFAP1L2, GPR15LG, DNAJC15, MAPK13, AIDA, APCDD1L, RETREG1, TNFSF10, TSPAN18, MMP7, RPL34, NDUFA11, MDH1, PSMA4, EFNB2, FLOT2, PXMP2, ZBED2, NEFL, PSMA6, SLC44A1, ACAA1, HLA-E, FUCA1, AAMDC, NT5C, SEMA4B, PGAM4, MAP4K2, CXCL1, HAUS1, SLC66A2, DIAPH1, ZMAT2, GATD3, CKS2, CRYL1, UCP2, SNRPN, ACOX1, ORMDL3, RPL38, DYRK2, CAPN5, NECTIN2, IFI35, PSMD7, IL4R, SIPA1L2, UGDH, CFB, EXOSC3, ELF3, TACSTD2, LIAT1, EHD1, CHMP5, VDAC3, OTUB1, TOMM6, VTCN1, SPR, CRABP2, HACD3, VKORC1, COX6B1, LAMTOR2, SAA1, SYK, BSCL2, ACVR1B, MRFAP1L1, TMUB1, PLEKHA1, BCL6, ACTB, DYNLRB1, CXCL16, TPGS2, TSPAN13, UQCR10, GLCE, CD24, BOP1, NDUFC1, GNG5, PAQR7, SOX4, TMEM134, ELOB, SPRY1, EMX1, DHX15, OCIAD2, MGST2, MAP2K3, CYB5A, RHOB, EEF1E1, HSP90AA1, KDM1A, LMTK3, LUZP1, HNRNPA2B1, SLC25A23, PI4K2B, COX7B, RPS6KA4, COX5A, MRPL53, CIRBP, HNRNPD, ZC3HAV1, STC1, CRYZL1, FAM234A, ABCC5, PLA2G4F, PRICKLE4, LSM4, TAF10, RAD21, LMO4, CAMK2N1, CDH16, DPM3, SCAF11, CFI, RARS1, TUBA1C, PSMB10, ACTN1, SPINK1, MARCKSL1, TBX2, LDHB, EBPL, WASHC3, EXOSC7, XYLT2, SRGAP3, TTYH3, IFITM3, ATP5PB, RFTN1, PON2, CBY1, PGAP3, MRPS22, PAQR4, TUBB4B, SFN, TPST1, SNRPB, AKR1B10, CLIC1, MXD4, NEDD8, S100A9, PIERCE1, TUBA1B, NCALD, TENT5B, SYTL2, FAM120B, HOXA5, WDR54, OAT, PCCB, S100A11, TMEM109, ZFYVE19, EFNA1, MRPS31, STOM, MVP, CLDN2, TUBG1, TM4SF1, RPS6, ARHGAP44, PDHB, SLC44A4, CAV1, KCNJ16, UQCRH, AURKA, NDUFV2, CHLSN, ZNF185, LDOC1, NOTCH3, NAXE, GJB4, ATP5F1E, GSTT1, CSNK2B, MXRA5, SMARCA1, RRAGA, CAT, PPP2R1A, B4GALT5, SLPI, RPS24, MRPL13, MICOS13, BRK1, GCHFR, WNT7A, PRRG2, KLK3, FASTKD5, FBXL18, FOLR3, CYB5D2, TXNDC17, TSPAN9, ZFAND5, RBMS1, CCDC9B, KLHDC3, PDZK1IP1, HNF1B, SKIC8, MCM4, CXXC1, RNASEK, DDAH1, NME5, ALDOA, MT1X, PTPA, HOXD1, ACOT11, ATP6V0E2, BLVRA, PSMB2, COX7A2, MSRB2, SNRPF, ADD3, BABAM2, IMP3, TCEAL8, RBM12, CLDN7, R3HDM4, SFTA2, PHPT1, ITFG1, CITED4, CYB561D1, PSMB3, PSMC3, CGN, TMC4, ARPC3, ID1, ATP5PO, NDUFS3, SERPING1, BOLA2, RTF2, HIBCH, MTCH1, WWP1, PRSS35, SGK1, UQCRHL, HNRNPL, SUCNR1, POLR3GL, KRT222, KRT18, VWA1, RBM23, TMEM185B, ATG7, CTPS2, TRAPPC1, ERP27, NDUFA3, DCTN6, SMS, PPA2, SPARC, NUP62, CEBPD, NOSIP, UHRF1, NR1H4, SULF2, PTH1R, LRPAP1, SCD5, TMA7, ALYREF, RPS17, MED4
Column: pone.0248241.s009.csv--SYMBOL; pone.0248241.s008.xlsx-Table_S6-SYMBOL
Caption: genes were down-regulated (S5 Table) and 1723 probes (corresponding to 1536 genes) were up-regulated (**S6 Table**)  Subset of genes from S4 Table with high expression at the highest glucose concentration.(CSV)  Click here for additional data file

Paper: PMC7993790
